Source: Rummagene, which extracts columns of genes from supplementary tables. Genes are given as human symbols even where the study used another organism, and not in the table's order.

Genes (20): ADAMTS12, ITIH5, OLFML2B, KLF15, CCNB2, CNTFR, GRIA1, MKI67, MAOB, VMP1, BUB1B, MYOC, ABLIM1, TOP2A, CEMIP, PPL, FAP, PCK1, GSN, ASPM
Column: 12864_2025_Article_11702.nxml-Table_3-Gene

Paper: PMC12102845
